Paper: PMC6880217
Gene lists read by software from the paper's tables and supplementary files (Rummagene). Names were converted to human gene symbols, whatever the organism studied; row order is not kept.

Column: JMedLife-5-152.nxml--Gene
Caption: non-polyposis colorectal cancer (HNPCC) [21-23]. Less common hereditary colorectal cancer syndromes are listed in **Table 2**  Hereditary Syndromes Predisposing to Colorectal CancerAPCMLH1MSH2MSH6PMS2EPCAM(TACSTD1)AXIN21p34.1BMPR1A18q21.1BLMPTENTP53 (p53)STK11
Genes (6): APC, AXIN2, BLM, BMPR1A, PTEN, STK11
